Paper: PMC11902422
Gene lists read by software from the paper's tables and supplementary files (Rummagene). Names were converted to human gene symbols, whatever the organism studied; row order is not kept.

Column: sensors-25-01355.nxml-Table_3-dB
Genes (6): C4A C3 C5 C6 C2 C7
